Paper: PMC6511180
Gene lists read by software from the paper's tables and supplementary files (Rummagene). Names were converted to human gene symbols, whatever the organism studied; row order is not kept.

Column: 12891_2019_Article_2577.nxml--Level
Caption: A total of 600 images (1**2**)  Comparisons of morphological parameters between the two groupsMaleC3NDCSC4C5C6C7
Genes (5): C3, C4A, C5, C6, C7
